Source: Rummagene, which extracts columns of genes from supplementary tables. Genes are given as human symbols even where the study used another organism, and not in the table's order.

Genes (12): LDHA IFNG ENO1 NSUN2 PKM HLA-E IL12A HMGB1 GZMB CD274 HLA-C NECTIN3
Column: cancomm.0043.f1.docx-1-Gene

Genes (8): NKG7 CTSW PRF1 GZMA GZMH IL2RB GNLY GZMB
Column: cancomm.0043.f1.docx-5-Symbol

Genes (85): EGLN3 NSUN2 SLC35F5 CYB561 PTBP3 RASA3 FBXO3 LRRC4B KRT19 SAC3D1 BRI3BP FCGR2B ECHS1 PUS7 TMEM97 TANK NAP1L4 USP37 PIP4K2C OR4M1 SORCS1 SLC71A1 TEX2 TUBAL3 ELOVL3 C16orf46 TENM3 ATP5F1D BCL7A NUDT21 CDCA5 FAM217B RAB41 RETREG2 OGT SIGLEC9 PRKCA ARHGAP24 KRT16 TRAPPC5 SETDB1 SRSF9 TMEM221 ZNF691 NYNRIN LMO7 CDK5 SDK1 DARS2 ADAMTSL3 PAIP1 PSORS1C2 CLDN7 UQCC5 SLC17A2 MATK IGSF1 FARP1 MAP4 SYTL2 GPR32 GGTLC2 CCDC167 SLC12A1 DSE MED28 ZNF662 FATE1 FNBP1L NDST3 COX11 GATA2 CLEC4G SLC35G1 GATB CEBPZ ATXN7L2 SKA3 SLC49A4 SSC5D PENK SMCO3 PDHX HACD2 CIZ1
Column: cancomm.0043.f1.docx-6-Gene_symbol

Paper: PMC13527209
